Source: Rummagene, which extracts columns of genes from supplementary tables. Genes are given as human symbols even where the study used another organism, and not in the table's order.

Genes (1886): AAMP AASDH ABCC5 ABCF3 ABHD16A ABHD2 ABHD4 ABL1 ABRAXAS2 ABTB2 ACAD10 ACAT2 ACBD3 ACBD5 ACD ACSL1 ACSL3 ACSL5 ACTG2 ACTN1 ACTN2 ACTR8 ADM ADNP ADORA2B ADPRS ADRB2 AEBP2 AFF1 AFG2B AFG3L2 AFTPH AGMAT AGO4 AHR AIMP2 AKAP8 AKIP1 AKIRIN1 AKT2 ALAS1 ALG1 ALKBH1 ALKBH2 ALKBH5 AMPD2 AMZ2 ANAPC13 ANAPC4 ANAPC7 ANGEL1 ANKMY2 ANKRD10 ANKRD11 ANKRD12 ANKRD24 ANKRD33B ANKRD40 ANKRD49 ANXA3 AP1S1 AP4S1 AP5S1 APH1A APPBP2 APTX AREG ARF6 ARFGAP1 ARG2 ARHGAP30 ARHGAP45 ARHGAP5 ARHGEF2 ARHGEF6 ARHGEF7 ARID1A ARID5A ARIH2 ARL4A ARL4C ARMC7 ARMCX6 ARPC1B ARPC5L ARRB1 ARRDC2 ARRDC4 ARV1 ASAP2 ASCL2 ASF1A ASNSD1 ASPA ASXL1 ASXL2 ATAD5 ATF2 ATF3 ATL2 ATMIN ATOSB ATP13A1 ATP1A1 ATP2A2 ATP5MC2 ATP6V0A2 ATP6V1G1 ATR ATXN2 AURKA AXIN2 B3GALNT2 B3GALT4 B3GNT2 B4GALT5 BAD BAG3 BAHD1 BAIAP2 BATF BAZ1A BCAM BCL10 BCL2A1 BCL3 BDKRB2 BET1L BID BIN2 BIRC3 BLOC1S2 BLOC1S4 BLOC1S5 BLVRB BLZF1 BOC BRD2 BRD8 BRMS1L BRPF1 BTBD3 BTBD6 BTG1 BTG2 BTG3 BTK BUD13 BYSL BZW1 C1GALT1 C1orf52 C2CD2L CA2 CA5B CA8 CALML4 CAMK2N1 CAMSAP1 CANT1 CAPN15 CAPN7 CAPRIN1 CASC3 CASP2 CASP3 CASP4 CASP8AP2 CAVIN3 CBR1 CBX8 CCDC117 CCDC120 CCDC127 CCDC134 CCDC137 CCDC32 CCDC51 CCDC66 CCDC80 CCDC88A CCDC97 CCL2 CCL20 CCL22 CCL3 CCL4 CCL5 CCL8 CCM2 CCN1 CCN2 CCNE1 CCNE2 CCNG1 CCNL2 CCNYL1 CCR1 CCT3 CD2BP2 CD33 CD40 CD44 CD58 CD69 CD72 CD80 CD83 CD9 CDADC1 CDC123 CDC26 CDC37L1 CDC40 CDC42EP2 CDC42EP3 CDC42EP4 CDC42SE1 CDC5L CDCA4 CDIPT CDK11A CDK12 CDK16 CDK17 CDK20 CDK3 CDK5RAP1 CDKN1A CDO1 CDR2 CEBPA CEBPD CEBPG CELF1 CEMIP2 CENATAC CEP350 CEP76 CEP85 CEP95 CFB CFLAR CH25H CHAMP1 CHCHD7 CHD1 CHD2 CHD8 CHFR CHI3L1 CHIC2 CHKB CHMP2B CHMP4A CHMP4B CHMP6 CHRAC1 CHRNB1 CHST14 CIB1 CIPC CISD2 CISH CITED2 CITED4 CKAP2L CKAP4 CLDN1 CLDN12 CLDN4 CLEC2D CLEC4E CLN8 CLPP CLPX CMTR2 CNBP CNN3 CNOT1 CNOT8 CNOT9 CNPY3 COG2 COG8 COIL COL13A1 COMMD5 COMMD8 COP1 COQ3 COQ5 CORO1C COX19 COX5A CPEB2 CPEB4 CPQ CPSF4 CPTP CRBN CRCP CREB1 CREB3 CREB3L1 CREBZF CSF2 CSF3 CSK CSNK1A1 CSNK1D CSNK2B CSRP2 CSTF2 CTCF CTDNEP1 CTR9 CTSB CTSK CTTNBP2NL CTU1 CUL1 CUL2 CUTA CUX2 CWC22 CWF19L1 CXCL10 CXCL16 CXCL2 CXCL3 CXCL5 CXCL8 CXCR4 CXXC5 CYB5B CYB5R1 CYLD CYP26A1 CYTH1 CYTH4 DAGLB DAPP1 DARS1 DAZAP1 DBF4 DCAF10 DCAF5 DCP1B DCUN1D1 DDB2 DDIT3 DDIT4 DDX1 DDX17 DDX20 DDX21 DDX24 DDX5 DDX50 DDX51 DDX55 DEDD DEDD2 DEF6 DELE1 DENND10 DENND2D DENND3 DENND4A DENND4B DENND5A DENR DEPDC7 DERL2 DFFB DHPS DHX16 DIDO1 DIS3 DIS3L DIXDC1 DKC1 DLC1 DLD DMTF1 DNAAF2 DNAJA1 DNAJB1 DNAJB2 DNAJB6 DNAJC18 DNAJC2 DNAJC5 DNASE2 DNER DNMBP DNPEP DNTT DOHH DOK1 DOK2 DOLK DOLPP1 DOP1A DPH2 DPH3 DPP8 DR1 DRC10 DTWD1 DTX2 DUS4L DUSP1 DUSP11 DUSP16 DUSP7 DVL2 DYNLT1 DYRK1B E2F6 E4F1 EBAG9 EBI3 EBP ECE1 ECRG4 ECT2 EDN1 EEF1A1 EEF1AKMT1 EEF1AKMT3 EFHC1 EFHD2 EGLN2 EIF2AK1 EIF2AK4 EIF2B2 EIF2S2 EIF3B EIF4EBP1 EIF4ENIF1 EIF5 EIF6 ELAC1 ELF1 ELF2 ELL ELOF1 ENDOD1 ENTPD6 EPAS1 EPC1 EPS15L1 ERAS ERBIN ERCC5 ERCC6L ERLIN1 ERRFI1 ESS2 ETF1 ETS2 EVI2B EXOSC1 EXOSC5 EXOSC6 EXOSC9 EXT1 EZH2 F3 F5 FADD FAHD1 FAIM FAM107B FAM53C FAN1 FANCE FANCM FAS FASTKD2 FBRS FBXL14 FBXL3 FBXL4 FBXL5 FBXL8 FBXO22 FBXO32 FBXO6 FBXO7 FCF1 FEM1A FEM1B FES FGD3 FGFR1OP2 FGR FHL3 FICD FIP1L1 FITM2 FKBP15 FKRP FLII FLVCR2 FLYWCH2 FMNL3 FNTB FOS FOSL1 FOSL2 FOXK2 FPGT FRMD6 FRMD8 FSCN1 FSTL3 FUCA1 FURIN FXR2 FYCO1 FZD4 GAB1 GADD45A GADD45B GALNT6 GATA5 GCDH GCH1 GCLC GDAP2 GEM GEMIN4 GEMIN6 GFM1 GFM2 GFOD2 GFPT2 GGA2 GIGYF1 GIGYF2 GIMAP6 GINS3 GINS4 GIT1 GIT2 GJA1 GJB2 GLE1 GLRX3 GMCL1 GMIP GMPR2 GNAI3 GNAS GNG5 GOLGA3 GOLGA5 GOSR2 GOT2 GPANK1 GPAT4 GPATCH11 GPATCH8 GPI GPR132 GPR155 GPR35 GPR65 GPS2 GPX3 GRAP GRB2 GRK2 GRPEL2 GRSF1 GSDMB GSPT2 GSTK1 GSTO1 GSTP1 GTF2B GTF2F1 GTF2H4 GTF2I GTPBP10 GUF1 GYPC HACD1 HARS2 HAS2 HAUS8 HCK HDAC3 HDAC5 HDHD3 HEATR1 HEATR3 HEBP2 HECTD3 HELZ HEMK1 HERC1 HERPUD2 HES1 HEXIM1 HEXIM2 HHEX HIF1A HINFP HIPK1 HMGCL HMGN2 HMGXB3 HMOX1 HMOX2 HNRNPLL HNRNPUL1 HPS4 HPS6 HPSE HSBP1 HSD11B1L HSF2 HSPA14 HSPA1A HSPA4 HSPBAP1 HTRA2 HYAL1 HYAL2 HYOU1 ICAM1 ID2 IDH3A IER2 IER3 IER5 IER5L IFFO1 IFI30 IFIT5 IFNAR2 IFRD1 IFT38 IGFLR1 IGIP IL10 IL12B IL15 IL17D IL1A IL1B IL1R1 IL1RN IL6 IL6R IL7 ILF2 ILKAP IMP3 IMP4 IMPA1 ING3 ING4 INHBA INO80E INPP1 INSIG1 INSR INTS10 INTS3 INTS6 IPMK IPO7 IQCC IRAK1 IRAK4 IREB2 IRF1 IRF2BP2 IRF8 IRF9 ISCU ITGA5 ITGAE ITGAV ITPKC ITPRIP ITPRIPL1 IVNS1ABP JAG1 JAGN1 JARID2 JMJD6 JPH1 JTB JUN JUNB JUP KANK1 KAT7 KAT8 KBTBD2 KCNIP2 KCNJ2 KCNN4 KCTD1 KCTD10 KCTD11 KCTD20 KCTD5 KDM2A KDM2B KDM4B KDM5B KHNYN KLC1 KLC4 KLF11 KLF13 KLF15 KLF5 KLF6 KLHDC2 KLHL10 KLHL12 KLHL18 KLHL21 KLHL23 KLHL24 KLHL26 KLHL8 KMT2E KMT5C KNOP1 KPNA4 KRT86 KTN1 KYAT3 LACTB LAMTOR2 LARP1 LARP7 LBH LCOR LDAF1 LDB1 LEMD2 LEPROTL1 LETMD1 LGR4 LHFPL2 LIG3 LIG4 LIMA1 LIN37 LIN7B LINS1 LIPT1 LMNA LMTK1 LNX2 LOXL4 LPAR5 LPCAT1 LPIN2 LRRC14 LRRC36 LRRC47 LRRC57 LRRC8C LRRFIP1 LRSAM1 LSM1 LSM10 LSM12 LSM14B LSM2 LTA LTBR LTV1 LUC7L3 LY6G5B LY9 LYSMD1 MADCAM1 MAEA MAFF MAFG MAFK MALT1 MAP10 MAP1LC3B MAP2K3 MAP2K4 MAP2K7 MAP3K14 MAP3K8 MAP6D1 MAP7D1 MAPK13 MAPK14 MAPK1IP1L MAPK6 MAPKAPK2 MAPT MARCKSL1 MARS2 MAST3 MAT2A MAX MBIP MBLAC1 MBLAC2 MBOAT1 MBP MCL1 MCM2 MCM3AP MCOLN3 MDK MDM2 MEAF6 MED1 MED10 MED17 MED18 MED20 MED21 MED30 MED8 MEMO1 MEN1 MEPCE METAP1 METTL14 METTL3 METTL9 MFAP1 MFGE8 MFSD2A MGA MGAT2 MIA MIEF2 MIER1 MIGA2 MIS12 MKNK1 MLH3 MLLT11 MLXIP MLYCD MMACHC MMP1 MMP19 MOB1B MOB3C MOCOS MORF4L2 MPC1 MPHOSPH8 MPO MPPE1 MPV17L2 MRM1 MRM2 MRPL17 MRPL18 MRPL2 MRPL20 MRPL27 MRPL34 MRPL36 MRPL39 MRPL41 MRPL42 MRPL43 MRPL44 MRPL51 MRPS17 MRPS23 MRPS30 MRPS34 MSC MSH6 MSL1 MT1E MT2A MTCP1 MTERF3 MTERF4 MTFMT MTFP1 MTFR1 MTHFD2 MTHFR MTIF2 MTMR10 MTRF1 MUL1 MUS81 MVD MYBPH MYD88 MYL11 MYLIP N4BP1 NAA10 NAA30 NAB2 NADK NAMPT NAP1L5 NARF NASP NAT1 NAT9 NAXD NBN NCAPD2 NCF1 NCK1 NCK2 NCOA4 NCOA7 NDUFA2 NDUFV3 NECAP2 NECTIN2 NEU1 NEU3 NEURL4 NFAT5 NFATC1 NFATC3 NFE2L1 NFE2L2 NFIC NFIL3 NFKB1 NFKB2 NFKBIA NFKBIB NFKBID NFKBIE NFKBIZ NFYA NFYC NGDN NGF NHLRC3 NIBAN1 NINJ1 NIPA2 NKIRAS2 NKRF NLRP5 NMB NME6 NMNAT1 NOCT NOL3 NOL9 NOS2 NOTCH4 NPEPL1 NPEPPS NPLOC4 NR1D1 NR3C1 NR4A1 NRBF2 NRROS NSD3 NSF NSMCE4A NSRP1 NT5C3A NUB1 NUDT18 NUFIP1 NUFIP2 NUP155 NUP188 NUP37 NUP42 NUP43 NUP50 NUP54 NUPR1 NVL NXF1 NXT1 OBI1 OCIAD2 ODC1 OGT OLFM1 OLFML3 OLR1 OPTN ORAI1 ORAI3 ORC2 ORC3 ORC4 ORC6 ORMDL2 OSBPL2 OSGEPL1 OSGIN1 OTUD4 OXNAD1 OXSM P2RY1 P2RY13 PACC1 PAF1 PAFAH1B1 PAFAH1B2 PAFAH2 PAGE4 PAK1IP1 PAN2 PANK3 PAPOLG PAQR3 PAQR8 PARL PARP11 PARP14 PARP6 PATZ1 PCF11 PCGF1 PCID2 PCM1 PCMTD2 PCP4L1 PDCD2L PDCD7 PDE4B PDE8A PDK4 PDPN PDS5A PDXK PELI1 PELO PEX11B PEX12 PEX2 PEX5 PEX7 PFKFB4 PGD PGPEP1 PGS1 PHACTR4 PHAX PHB2 PHC2 PHF13 PHF20 PHF23 PHF3 PHLDA1 PI4K2A PICALM PIGH PIK3IP1 PIK3R1 PIK3R5 PILRA PIM1 PIP4P1 PITPNA PLA2G12A PLA2G15 PLAT PLBD1 PLEK PLEKHA2 PLEKHF1 PLEKHF2 PLEKHJ1 PLEKHM2 PLEKHO1 PLEKHO2 PLK2 PLK3 PLP2 PLPBP PLPP3 PMEPA1 PMM2 PMS1 PNISR PNMA1 PNRC1 PNRC2 POGK POLB POLD4 POLE2 POLG2 POLI POLK POLR1B POLR1F POLR2C POLR2D POLR2E POLR2G POLR2H POLR2K POLR3E POMK POP4 POP7 POR PPCS PPID PPIE PPIF PPIG PPIH PPIL3 PPIL4 PPM1G PPM1M PPME1 PPP1CC PPP1R15B PPP1R3B PPP1R3D PPP4R1 PPP6R3 PPRC1 PPT2 PRDM1 PRDM4 PRDX3 PREB PRELID1 PRICKLE3 PRKCD PRKRA PRMT9 PRNP PROCR PRP4K PRPF3 PRPF39 PRPF40B PRPSAP1 PRR3 PRRC2B PRSS16 PRUNE1 PSEN1 PSEN2 PSKH1 PSMC2 PSMD1 PSMD7 PSME4 PSMG2 PSTPIP1 PSTPIP2 PTAFR PTBP1 PTEN PTGER2 PTGER4 PTGES PTGS2 PTPN1 PTPN18 PTPN2 PTPN6 PTPRE PTPRS PTS PTX3 PURA PWWP2A PXMP2 PXMP4 PYCR2 PYGO2 PYROXD1 QPCTL RAB11A RAB11FIP5 RAB12 RAB27A RAB30 RAB32 RAB35 RAB3A RAB7B RAB8B RAB9A RABGEF1 RAD18 RAD21L1 RAD23A RALBP1 RALGDS RANBP10 RANBP3 RANBP6 RAP2B RAPGEF2 RAPGEF3 RARS1 RASA2 RASGEF1B RASSF1 RASSF2 RASSF4 RASSF5 RASSF7 RBBP8 RBM18 RBM34 RBM38 RBM43 RBM7 RBPMS RCAN1 RCC1 RCE1 RCL1 RCOR3 RDH14 RDX RECQL RELB REPIN1 RETREG2 RFK RFX5 RGL2 RGMB RGS10 RGS16 RGS19 RGS2 RGS20 RHBDD2 RHBDF2 RHOBTB2 RHOC RHOF RHOU RIC8A RICTOR RIF1 RILPL2 RIOK3 RIOX2 RIPK2 RIT1 RMND1 RND1 RND3 RNF111 RNF113A RNF115 RNF128 RNF130 RNF135 RNF139 RNF14 RNF144B RNF168 RNF185 RNF19A RNF19B RNF2 RNF215 RNF25 RNF31 RNF43 RNPC3 ROCK2 RP9 RPAIN RPAP1 RPL22L1 RPL7L1 RPRD1A RPRD2 RPS6KA1 RPUSD2 RPUSD3 RRAGC RRAS2 RRN3 RRP1B RRP7A RSBN1 RSBN1L RSPH3 RSPRY1 RSRC2 RUNDC1 RWDD2B RWDD3 RWDD4 RYBP S100A8 SACM1L SAFB SAFB2 SAMD9 SAMSN1 SBNO2 SCAF11 SCAF4 SCAMP3 SCAMP5 SCAND1 SCNM1 SCO1 SCYL2 SCYL3 SDAD1 SDC4 SDHAF1 SDHAF2 SEC14L1 SEC16A SEC22A SEC22B SEC24C SEC61A1 SECISBP2 SELENOH SELP SEMA4D SEMA6B SEPHS2 SERF2 SERPINB1 SERPINB9 SESN1 SESN2 SETD2 SETD5 SF3A1 SFSWAP SFXN4 SGF29 SGK1 SGSH SH3BP5L SH3GLB1 SIDT2 SIGLEC10 SIN3A SINHCAF SIRT1 SIRT6 SIRT7 SKIL SLA SLAIN2 SLAMF1 SLAMF7 SLAMF8 SLBP SLC11A2 SLC18A2 SLC1A2 SLC25A19 SLC25A25 SLC25A29 SLC25A33 SLC25A34 SLC25A38 SLC25A44 SLC25A51 SLC26A11 SLC29A1 SLC29A2 SLC2A3 SLC2A6 SLC2A8 SLC35C1 SLC39A2 SLC39A9 SLC41A3 SLC46A1 SLC46A2 SLC48A1 SLC7A5 SLC7A6OS SLC7A7 SLCO4A1 SMAD3 SMAP2 SMARCA4 SMC3 SMG1 SMG5 SMNDC1 SMPD3 SMTNL2 SMUG1 SMURF2 SNAI1 SNAP23 SNAPC2 SNN SNRNP27 SNU13 SNX10 SNX11 SOCS1 SOCS4 SOD2 SON SORBS3 SOX15 SP1 SPATA2 SPATA24 SPDL1 SPEN SPHK1 SPHK2 SPIN1 SPIN2A SPON1 SPOP SPR SPRED1 SPRTN SPRY2 SPRY4 SPRYD4 SPRYD7 SPSB2 SPTY2D1 SQSTM1 SRD5A3 SREBF1 SREK1 SRI SRP19 SRPK1 SRSF10 SRXN1 SS18 SSNA1 ST3GAL4 ST3GAL5 STAG2 STAM2 STARD13 STARD4 STARD7 STAT3 STAT5A STBD1 STK11 STK36 STK4 STRN STRN3 STT3A STX12 STX16 STX4 SUCLA2 SUGP1 SUGP2 SUGT1 SUMO3 SUPT20H SUPV3L1 SUV39H1 SUZ12 SVBP SYAP1 SYDE1 TAB1 TAB2 TACC1 TACC3 TAF11 TAF1C TAF1D TAF7 TALDO1 TAMALIN TANK TAOK3 TAPT1 TARBP1 TARDBP TARS2 TBC1D10A TBC1D14 TBC1D2 TBC1D20 TBC1D23 TBC1D24 TBC1D2B TBC1D4 TBC1D8 TBC1D9 TBCC TBL1XR1 TCAP TCEAL1 TCERG1 TCF3 TCF7L1 TCFL5 TCP11L1 TCTA TDP2 TENT4A TENT5B TERF2 TET2 TEX10 TEX261 TFB2M TFCP2 TFEB TFPI2 TFRC TGFBR2 TGIF1 THAP11 THAP3 THAP9 THG1L THOC1 THRAP3 THUMPD3 TIAL1 TICAM2 TIFA TIMELESS TIMM10 TIMM22 TIMM8A TIMP1 TJP2 TK2 TLE1 TLNRD1 TLR2 TM2D2 TM4SF1 TMA7 TMBIM1 TMBIM4 TMEM101 TMEM107 TMEM11 TMEM127 TMEM138 TMEM156 TMEM17 TMEM179B TMEM181 TMEM184C TMEM185A TMEM216 TMEM219 TMEM37 TMEM42 TMEM45B TMEM53 TMEM63B TMEM64 TMEM70 TMEM79 TMEM80 TMEM86A TMEM88 TMEM9B TMOD3 TNF TNFAIP6 TNFRSF1A TNFRSF1B TNIP1 TNPO1 TNRC18 TNRC6A TNS1 TOB1 TOE1 TOMM34 TOMM40 TOMM40L TOP1 TOP3A TOPORS TOR1A TOR1AIP1 TOX4 TP53 TP53I11 TP53INP1 TP53RK TPD52L2 TPM1 TPM3 TPR TPRKB TRA2A TRA2B TRADD TRAF1 TRAF3 TRAF5 TRAF6 TRAF7 TRAPPC2L TRAPPC3 TRIB1 TRIB2 TRIB3 TRIM11 TRIM25 TRIM26 TRIM32 TRIM35 TRIM41 TRIM45 TRIM47 TRIM52 TRIM6 TRIM6-TRIM34 TRIM68 TRIP10 TRIT1 TRMT10B TRMT10C TRMT13 TRMT2A TRMT61B TRUB2 TSC1 TSC22D1 TSC22D3 TSEN54 TSFM TSPAN13 TSPAN14 TSPYL4 TSR2 TTC14 TTC3 TTC4 TTF1 TTLL3 TTLL4 TUBB2A TUBD1 TUBGCP4 TUBGCP5 TUFT1 TUT1 TWF2 TXNDC11 TXNIP TXNL1 TXNL4B TYW2 TYW3 UAP1 UBAP1 UBAP2L UBE2B UBE2G2 UBE2J1 UBE2J2 UBE2O UBE2R2 UBE2S UBE2W UBL4A UBLCP1 UBR7 UBTD1 UBTF UCN3 UFSP2 UGDH UNC119B UNC50 UNC93B1 UPB1 UPF1 USF2 USP12 USP14 USP16 USP21 USP22 USP30 USP34 USP38 USP4 USP48 USP9X USPL1 UTP11 UTP15 UTP23 UTP3 UTP6 VAMP8 VASP VBP1 VCAM1 VCAN VCL VDAC3 VEGFA VEGFB VMA12 VPS11 VPS16 VPS18 VPS25 VPS26B VPS26C VPS33A VPS33B VPS35 VPS36 VPS37A VPS37B VPS39 VPS45 VPS72 VRK3 VTI1B WAC WDFY2 WDR24 WDR3 WDR36 WDR43 WDR54 WDR59 WDR5B WDR6 WDR70 WDR74 WDR81 WDR82 WDR89 WDSUB1 WRAP53 WRAP73 WRNIP1 WTAP WWC2 XAF1 XBP1 XKR8 XPO1 XPO5 XPO6 XRCC3 XYLT2 YARS1 YEATS2 YIPF1 YJU2 YJU2B YME1L1 YPEL5 YRDC YTHDC2 YTHDF1 YY1 ZBED5 ZBTB10 ZBTB18 ZBTB24 ZBTB35 ZBTB38 ZBTB40 ZBTB43 ZBTB49 ZBTB9 ZC3H10 ZC3H11A ZC3H12A ZC3H8 ZC3HAV1 ZCWPW1 ZDHHC16 ZDHHC17 ZDHHC3 ZDHHC5 ZDHHC7 ZFAND2A ZFAND3 ZFP36 ZFP36L1 ZFYVE1 ZFYVE19 ZFYVE21 ZFYVE26 ZKSCAN5 ZKSCAN8 ZMIZ2 ZMYM3 ZMYM6 ZMYND8 ZNF142 ZNF148 ZNF165 ZNF180 ZNF181 ZNF205 ZNF212 ZNF22 ZNF236 ZNF26 ZNF276 ZNF292 ZNF3 ZNF304 ZNF318 ZNF329 ZNF341 ZNF35 ZNF350 ZNF354A ZNF362 ZNF384 ZNF398 ZNF444 ZNF462 ZNF470 ZNF48 ZNF524 ZNF527 ZNF547 ZNF554 ZNF565 ZNF567 ZNF572 ZNF574 ZNF582 ZNF606 ZNF613 ZNF623 ZNF624 ZNF644 ZNF667 ZNF668 ZNF688 ZNF7 ZNF710 ZNF740 ZNF768 ZNF771 ZNF786 ZNF79 ZNF800 ZNRF1 ZSCAN16 ZSCAN26 ZSCAN29 ZSWIM7 ZYG11B
Column: pone.0032034.s005.xls-bov2hr_FDR0_05-Gene_Symbol
Caption: relative fold-change in expression at the 2 hour time point post-challenge are provided in **Table S2**  The list of differentially expressed transcripts detected at the 2 hour time point post- M. bovis challenge. (XLS)  Click here for additional data file

Paper: PMC3284544
